Paper: PMC5742869
Gene lists read by software from the paper's tables and supplementary files (Rummagene). Names were converted to human gene symbols, whatever the organism studied; row order is not kept.

Column: v1.xml-Table_1-Gene
Genes (18): ACADL, ACLY, ACOX1, ACSL1, AGPAT1, CD36, CD68, DGAT1, DGAT2, FABP1, FASN, GPAM, LPL, MTTP, SLC27A1, SLC27A2, SLC27A5, VLDLR
